Paper: PMC11068858
Source: Rummagene, which extracts columns of genes from supplementary tables. Genes are given as human symbols even where the study used another organism, and not in the table's order.

Column: v319.xml-Table_1-Gene_Name
Genes (41): ZW10, ITGA2, FABP3, SEC23B, SQSTM1, SMARCC2, THBS4, CBR1, TM9SF1, OCIAD2, AP2M1, STAMBP, ITGBL1, TBC1D17, NUP160, TIMP1, CLPTM1L, MEST, PEX11B, GOLGA4, P3H4, NUDC, RNF213, ERLEC1, PPP2R5C, SERF2, AARSD1, GLIPR2, FKBP4, FAM120A, FXR2, EIF2B2, ASCC2, ALDH1A3, EIF2B4, EIF6, FN3KRP, FAM162A, VAPB, TXNRD1, TMED5

Column: v319.xml-Table_2-Gene_names
Genes (79): DBN1, LNPEP, MTDH, PLEC, CTNNA1, SH3BGRL, EBP, ATIC, HNRNPA3, PLS3, RPL18, RAB32, MYH9, MYBBP1A, LRRFIP1, MTHFD1, HSP90AA1, HLA-C, ARHGAP1, MCM2, RTN4, SLC2A1, CDC37, CAV1, ACTN4, SNRNP200, NME1, FNTA, ALG5, ILF3, ACP2, SLC16A3, SNX18, ASL, ACTN1, GTF2I, PACSIN2, HPCAL1, ARPC4, BAG6, RPL13, RPS6, LDHB, RPN1, FLNB, DOCK5, SUCLG1, STOML2, RAB8A, ENPP1, UBE2K, EIF3J, AK1, ZPR1, RAB21, PRDX6, HNRNPF, PDHB, MYH10, MYOF, YWHAZ, CERCAM, RCN1, PNP, COPS8, WDR11, RPL4, CD47, STUB1, CIAO1, GNA13, COX4I1, LETM1, PAIP1, YWHAQ, CAP1, CYB5R3, YWHAH, TMPO
